Paper: PMC6770207
Gene lists read by software from the paper's tables and supplementary files (Rummagene). Names were converted to human gene symbols, whatever the organism studied; row order is not kept.

Column: ijms-20-04627.nxml--MiRNA
Caption: suggests their involvement in DN progression as possible biomarkers and potential therapeutic targets [75] (**Table 2**)  MiRNAs studied in human diabetic neuropathyNDSerpinE2ANXA9ADRBK2EN1
Genes (6): ANGPTL4 CSN1S1 FAM89A CHI3L2 GALM GAP43
